Paper: PMC9369219
Source: Rummagene, which extracts columns of genes from supplementary tables. Genes are given as human symbols even where the study used another organism, and not in the table's order.

Column: ijms-23-08702.nxml--Tyrosine_Kinase
Caption: CA, USA. The oligonucleotides that were used for gene expression analysis are shown in **Table 2**  Oligonucleotides that were used for the analysis of tyrosine kinases gene expression by RT-PCRc-KitLCKYESFYNFRKLYNBTKABLGAPDH
Genes (6): BTK, GAPDH, LYN, FYN, FRK, LCK
